Gene lists read by software from the paper's tables and supplementary files (Rummagene). Names were converted to human gene symbols, whatever the organism studied; row order is not kept.

Genes (15): RBM10, HNRNPAB, HNRNPA0, TRIM21, RPS5, SNRPD3, DCD, H4C1, RPS4X, LRPPRC, SYNCRIP, RPS18, MYH9, PABPC1, RPS25
Column: can-21-1538_table_s3_suppst3.docx-0-Name
Caption: Information of PLCB1 associated RNA binding proteins  Click here for additional data file

Paper: PMC9397629
